Paper: PMC8745135
Gene lists read by software from the paper's tables and supplementary files (Rummagene). Names were converted to human gene symbols, whatever the organism studied; row order is not kept.

Column: ijms-23-00124.nxml--Cytokine
Caption: analyzed cytokines levels from clinical trials in different CRC stages. Results are shown in **Table 1**  Systemic cytokine levels in CRC patients vs. controls. Groups containing more than 1 stage were assessed as a wholeIL-1RAIL-1 betaIL-2IL-4IL-5IL-6IL-7IL-8IL-9IL-10IL-12IL-13IL-15IL-17AIL-23IFN-gammaTNF-alphaTGF -betaG-CSFGM-CSFM-CSFVEGFVEGF-AVEGF-BVEGF-CVEGF-D
Genes (14): IFNG, IL10, IL13, IL15, IL17A, IL2, IL4, IL5, IL6, IL7, IL9, TNF, VEGFA, VEGFD
